Paper: PMC9744965
Source: Rummagene, which extracts columns of genes from supplementary tables. Genes are given as human symbols even where the study used another organism, and not in the table's order.

Column: fimmu-13-1012513.pdf-3-Cytokine_pg_ml
Genes (6): IL10 IL17A IL2 IL4 IL6 TNF
